Paper: PMC7990411
Gene lists read by software from the paper's tables and supplementary files (Rummagene). Names were converted to human gene symbols, whatever the organism studied; row order is not kept.

Column: jhd-10-jhd200438.nxml--Gene
Caption: include the MMR genes MSH3, MLH1, PMS1, PMS2, as well as LIG1, and FAN1 (**Table 2**)  Summary of genes implicated in HD. The ratios of observed versus expected genome variants for each of the genes was derived from the gnomAD database [211], and are reflective of how tolerant a gene is to genetic variation. A low o/e score is indicative of stronger selection for the gene and lower tolerance for loss of function (LoF). Phenotypic effects of variants, knockout, or knockdown of the listed genes in human GWA studies, HD mouse models, and cellular systems are listed, and pathological effects of LoF in other disease states are summarized. References are shown in parenthesesMSH2MSH3MSH6MLH1PMS2PMS1MLH3LIG1FAN1
Genes (9): FAN1 LIG1 MLH1 MLH3 MSH2 MSH3 MSH6 PMS1 PMS2
